Source: Rummagene, which extracts columns of genes from supplementary tables. Genes are given as human symbols even where the study used another organism, and not in the table's order.

Genes (8): C4A, C3, C7, C12orf57, C9, C2, C5, C6
Column: molecules-15-01324.nxml--Complex
Caption: were determined commercially. The analytical and FAB-MS data of complexes C1–C12 are gathered in **Table 3**  Analytical and Positive ion FAB-MS Spectral Data for the Complexes C1–C12C1C2C3C4C5C6C7C8C9C10C11C12

Paper: PMC6257192
